Gene lists read by software from the paper's tables and supplementary files (Rummagene). Names were converted to human gene symbols, whatever the organism studied; row order is not kept.

Genes (5): LYPLAL1 TM6SF2 GCKR PNPLA3 NCAN
Column: fgene-07-00140.nxml--Variant

Paper: PMC4969299
